Paper: PMC11887163
Source: Rummagene, which extracts columns of genes from supplementary tables. Genes are given as human symbols even where the study used another organism, and not in the table's order.

Column: 10020_2025_1145_MOESM1_ESM.docx-0-Supplementary_Table_1_Primer_sequences
Genes (61): MYC, E2F3, CDC25C, TP73, MDM4, CHEK2, FADD, EI24, CDKN2A, CDKN1A, TP53BP2, PRKCA, ATM, TSC1, TP53, APAF1, PTTG1, EGR1, CRADD, EGFR, WT1, CCNH, BID, CHEK1, RB1, PTEN, BIRC5, HDAC1, TNFRSF10B, BCL2A1, PPM1D, RPRM, JUN, FOXO3, CDC25A, MSH2, TRAF2, ATR, TP53AIP1, E2F1, PCNA, CDK1, FASLG, MDM2, IL6, DNMT1, FAS, MCL1, BCL2, BBC3, RELA, PIDD1, CCNG1, BAX, STAT1, NFKB1, TP63, TNF, CDK4, CASP2, TNFRSF10D
